Paper: PMC11940271
Gene lists read by software from the paper's tables and supplementary files (Rummagene). Names were converted to human gene symbols, whatever the organism studied; row order is not kept.

Column: biology-14-00261.nxml-Table_1-Unnamed_2
Genes (11): LRRK2 MAPK1 CASP8 XIAP BCL2L11 CDK1 PARP1 MAPK8 RAF1 CASP3 BRCA1
